Paper: PMC9556730
Source: Rummagene, which extracts columns of genes from supplementary tables. Genes are given as human symbols even where the study used another organism, and not in the table's order.

Column: Table_2.xlsx-Sheet1-Genes
Caption: Click here for additional data file
Genes (11): BCL2, CALR, FPR1, HMGB1, HSPA4, IL1A, P2RX7, PANX1, ROCK1, TLR4, TLR9
